Paper: PMC8778738
Gene lists read by software from the paper's tables and supplementary files (Rummagene). Names were converted to human gene symbols, whatever the organism studied; row order is not kept.

Column: Supplementary_Data.xlsx-Control_no_97-99-Unnamed_3
Caption: cells (all P<0.01; Fig. 1D). The raw data of DLEU1 expression are provided in **Table SI**  Supporting Data
Genes (11): C7 SUPT20H C12orf57 BBS9 C4A C9 C6 C5 PLAC8 C3 C2
